Paper: PMC9581094
Source: Rummagene, which extracts columns of genes from supplementary tables. Genes are given as human symbols even where the study used another organism, and not in the table's order.

Column: JCH-24-1370.nxml--nearestGene
Caption: on different risk regions. The 95% credible sets had 54 SNPs for SBPV and 6**2**  Bayesian fine‐mapping and annotation results for DBPV (62 SNPs)SLC6A1ERC2WWC2KCNIP4CLDN24snoU13IRGMRP11‐1252I4.2PWRN4THSD4
Genes (7): ERC2, SLC6A1, CLDN24, IRGM, THSD4, WWC2, KCNIP4
